Gene lists read by software from the paper's tables and supplementary files (Rummagene). Names were converted to human gene symbols, whatever the organism studied; row order is not kept.

Genes (8): CCN2, GAPDH, IL17A, IL1B, IL6, NPPA, NPPB, PRDX5
Column: OMCL2022-5067544.nxml--Gene

Paper: PMC8817848
